Paper: PMC8437376 (part 1 of 14)
Source: Rummagene, which extracts columns of genes from supplementary tables. Genes are given as human symbols even where the study used another organism, and not in the table's order.

Column: NIHMS1737338-supplement-14.xlsx-3-Gene_Symbol
Caption: 8 gene and 55 isoform co-expression modules by analyzing the gene and isoform transcriptomes (**Tables S8**)
Genes (1447): AOC2, PROSER3, SPRED2, TIMM23, ABHD16B, TRAF3, COA5, NHS, PAIP2, DYNC2LI1, PPP2R5C, C7orf25, TAF1D, FKBP14, BCAS3, TRPT1, PIGL, ATG2B, INO80C, ARHGEF11, MAMSTR, CLBA1, C10orf95, COX6A1, RREB1, UEVLD, HTT, SNU13, SMPDL3A, THTPA, PITPNM1, AKAP10, CAMTA1, HHEX, RTN4RL2, NAALADL2, FDXR, TLE5, BRMS1L, CDK20, CHRNA10, DCAF11, ACAD9, RDH14, GINM1, MRPL27, TRIM52, COMMD8, TAFA5, MTA3, NTAN1, MAP1LC3C, NABP2, ARF5, CADPS, PNOC, ATP8A1, FOXQ1, SIPA1L2, NDUFS8, MAPK8IP1, NSUN4, CROT, ARHGAP5, TMEM41B, PIP4P1, ZNF25, PLAAT5, ATG5, NIF3L1, HIF1AN, CNIH4, SLFN5, NDUFA12, FGFR1, TMEM70, EEA1, ARHGAP45, PRMT2IP, EPN2, WDR45, KCNMB2, CCDC61, PIP4P2, GPAA1, SLC40A1, ATP8B2, ALG2, FAM174B, OPA1, CLTC, PEX16, TEN1, RUSF1, USP20, TMEM208, CPEB2, SKIC2, ADK, PIGG, C6orf120, ZMAT1, PRPF19, UBE2B, PRDX1, GOLGA2, CFAP36, PDPK1, ANKRD39, CFAP119, TUBE1, SPDYA, EMC9, VMO1, SH2B1, MRS2, BCAS4, MRPL35, THEM6, ASNS, USP11, PTCD2, MAP2K5, RND1, GAK, STK36, TUBA1B, AEN, LTO1, NMB, DNAJB9, PIK3R4, HIBCH, LANCL2, CCDC24, MLYCD, MRPL18, FAM131C, ATP5MK, MTRF1L, CIPC, ZNF76, SMAGP, MAP1LC3A, ERVK3-1, NAP1L3, C19orf53, RPS6KA2, CHCHD7, MPP2, KCNMB4, MED8, UXS1, NAT14, FAM133B, TRIM23, PCDHB4, POLG, AGAP6, SGIP1, DCTD, USP5, WDR88, APMAP, HAX1, GCHFR, RNF215, NRROS, IGF1, GATD1, NDUFA2, CTSK, FGF14, RAB1B, PNMA5, FBXO17, NSRP1, SDHAF1, ATG101, POMGNT1, GPRASP2, PKD2, LARP1, NDUFS5, TIMM17A, CUL9, PBLD, ATG2A, SBSPON, OSGIN2, ABHD6, AMOT, LARS2, MRPS12, LRRIQ3, UBAP1, MAP3K10, PSEN2, NCR3LG1, ZCCHC17, SLC25A41, FLOT2, ACADM, PCNT, KIFBP, CFLAR, NAA60, TRAPPC13, CGAS, ADM5, LHFPL6, CCDC149, PVRIG, PFKM, GPR75, TSEN54, PIGO, NEDD8, MLST8, WDR17, QSOX1, BICDL1, CHRNB2, RGS7, NAA38, COX5A, NDUFB10, SPCS1, MMP28, MTSS2, ATP5F1B, CCDC160, GIT1, DZIP3, ACBD5, RNF220, BIN3, APBB1, IHO1, SELENOO, SLC25A11, METTL25, COX6B1, PCED1A, SCP2, TFRC, MTRF1, HINT1, FUT2, SH3KBP1, FNTB, TECPR1, SLC39A3, HOMEZ, LARGE1, DNAJC24, HYAL3, HNF1A, UQCR11, NUDT8, PHACTR1, CYP4X1, ARMCX2, RABGEF1, RDH13, NISCH, AP2S1, SLC35F6, JPH1, NPIPA7, KEAP1, CIART, GRHPR, MRPL20, CRBN, MCCC2, BRD3OS, PCGF1, ETF1, CBARP, NUDC, PPP2R5B, KCTD13, RAP1GDS1, UBE3C, PLA2G12A, UQCRQ, TAS2R5, TMEM17, CAB39L, SLC25A14, IDH3B, BAG4, MPPE1, RABL3, VPS41, TRAPPC2L, RHEB, SEC62, UFL1, PTK2, HS6ST2, SECISBP2L, ITFG1, CNRIP1, SGPP1, RNF123, NT5M, ANO10, KCNE4, ETV6, ARV1, AK3, ATP6V0B, JMJD7-PLA2G4B, ATPSCKMT, FLRT1, STXBP5, GTF2H1, PTRH2, MRPL28, HNRNPU, MRPL24, HSPBP1, ACSL3, APCDD1, CC2D2B, GPLD1, PITPNB, GLMN, TRMU, SLC38A12, KRIT1, TSEN15, PCNP, NFKB1, BBS5, EXOC3, SLC51A, OCLN, MRPL30, CAND2, IL33, SLC18A2, C1orf216, ASTN1, WDR37, RABGGTA, COASY, C9orf43, DIS3L, GLRX5, WIPI2, ERO1B, PITRM1, IKBKG, UCHL5, FZD9, LIFR, RINL, B3GALNT2, GATD3, PTRH1, AMN1, JMJD4, KIF21A, VCPKMT, FTH1, WBP2NL, VTI1B, C6orf89, PIGX, STEEP1, CAPN2, JAKMIP1, POMGNT2, PPIE, RHOJ, RNF26, NDUFA5, KATNB1, ARMC10, PTPRA, GABARAPL2, PLD2, CLUH, CDK2AP1, NDUFA10, HMCES, PRSS53, GPSM2, IFNGR1, POLR2K, RRP12, ACTRT3, GRPEL1, EDEM1, NELL1, HPS5, SPACA9, CDH10, OSBPL2, DENND1A, LIX1, DCPH1, PLIN3, PPM1B, PSMD12, XPC, ANKRD54, GOT2, RNASEH2C, TRERF1, A1BG, TAX1BP1, PRDX5, FOXRED2, DMWD, C1QTNF2, AMZ2, ARMCX3, GIT2, CDC50A, STARD10, POMP, TPM1, TMEM161A, FBXL17, RAB43, MRPL16, PSMG3, TTF2, RNASEK, SNX13, NIT1, SH3BGRL, SYNC, KIZ, PTP4A2, GULP1, PSME2, STAC3, COA6, AKAP11, TMEM151B, NDUFB8, BABAM1, IFT57, GPR84, TMEM191C, DBNDD1, GJA5, ARFIP2, ANKRD6, APOO, MRPS33, ERI3, THYN1, MIB2, C14orf119, ENOPH1, ARLN, NDUFB4, GGN, MTFMT, SUV39H1, RAB41, CLIP3, BEX1, TMC8, ACAD8, NARS1, HSD17B1, HEATR4, MRPS15, SLC25A42, RNF14, TRIM21, ACSF3, EHBP1L1, TOB1, BLTP3B, ING5, STMN3, KIRREL3, TRNP1, TARS2, CCNQ, LAP3, HMBS, CYTH3, CSF2RA, PLXND1, SLC37A2, UBOX5, FAM156B, SDR39U1, CHCHD4, USF2, TBC1D8, ITGAE, SLAMF8, CPNE4, CASP7, DLG4, MMD, TM9SF4, VPS35L, NCKAP1, RAB28, TFB1M, ABHD16A, APEX2, SMIM30, STAMBP, BEX3, BTBD1, NPHP3, TMEM250, TNFRSF21, OPN1SW, CASKIN2, PMS2, GOLGA7, CHKB, HSPE1, MCEE, MAP1LC3B, RFT1, COA1, NDUFB6, CCDC125, BMAL2, SEMA6B, NDP, MRPS5, ASXL2, SLFN12, ACOT9, RCVRN, PDF, KAT7, MFN2, ATG4D, TTC19, EPHB3, SLC66A3, ISCA1, CCS, RBKS, AFG3L2, H1-7, TXNL4A, AMD1, AP2A1, CCDC86, CDC42BPA, ZNFX1, LMBRD2, ATP2A1, UQCR10, FAM86B2, MAP3K20, ZDHHC12, NIT2, NOX1, SPATS2L, CNTD1, SLC29A3, PREX1, MED9, YIPF1, CYC1, MTFR1L, UBXN6, SRCIN1, CYB5D2, ZNF875, NF2, CMC4, BLZF1, RIPPLY2, PPP1R9B, SLC49A4, NCBP2AS2, TOMM6, CSF1R, GTPBP6, RTN4IP1, CHPF2, UBE2V2, PIM3, AMDHD2, BAG1, D2HGDH, PDZD11, MPV17L2, PSD, ARL6, GRK2, ZNF358, MDP1, MOB2, MRPL55, CCDC91, DEPDC4, CD46, TATDN3, KLHL42, MRPL34, PWP2, ATP5PF, SEPTIN5, LPIN2, TBC1D17, COG2, ECPAS, SLC25A10, SCG3, TUBGCP6, SERINC1, RNPEPL1, RNFT2, PPFIA1, EBAG9, FBXO31, AMFR, FMR1, STAP2, RWDD1, SLU7, METTL26, RAB9A, CMBL, CIAO3, REX1BD, NDUFAF6, THOC7, MAP3K14, RRS1, GNL1, LRRC8A, NGF, LYN, DDHD1, UBLCP1, SPPL2B, MTO1, MPZL3, TMEM260, METTL15, HSBP1L1, TMEM80, C11orf68, CES5A, CALCOCO1, NUDT2, ERF, NHLRC1, ETFA, DEGS1, DIRAS1, AHSA1, MTMR6, LAMTOR1, EIF4G3, ADGRB2, WASF3, SEPHS2, BORCS8, MUC20, RAB11FIP2, L3MBTL2, AKT1S1, NOG, SLCO4C1, ITGBL1, ZNF280B, VPS4B, RNF115, ITCH, KLC1, SPIDR, C15orf40, CDK10, SARS2, TMED4, C12orf43, XRRA1, PCDH1, DBT, HDAC8, FAM120C, GOLPH3L, RANBP9, VAMP4, NDUFAB1, DNAJC15, GRIA3, HMGN5, ENTREP3, MRPL38, APOOL, SAMD15, SENP5, OPTN, NHLRC3, ARL6IP5, MAP7D1, EEF1AKMT1, MBD4, GSTM3, MDN1, RANGRF, VPS52, GOLGB1, BORCS7, JPH4, RNF167, NCLN, SPTSSA, GGA3, NPEPL1, MRPS11, TTBK1, CENPS-CORT, LNX1, EXTL2, SRI, ARHGAP4, RAPGEF2, MAT2A, HINT2, CDK17, TM2D3, DSTN, ZNF335, SKP1, SLITRK1, DUSP19, FAM90A1, MRPL51, TMEM248, ZFTRAF1, NDUFS2, GRID1, KLK14, MRAS, FKRP, SSNA1, UST, MRPL33, ACOT7, CDIPT, KDELR3, CHLSN, PLPPR4, PRXL2A, ELK4, PTGES3L-AARSD1, KLLN, LTBP2, KGD4, HARS1, ZCCHC2, APOA1, NRCAM, DOHH, UBL5, TAOK2, MIA2, SRA1, OAZ3, CARMIL1, SERPINC1, NRG3, SLC33A1, PIGS, RNF212, TMEM86A, TMEM41A, PLCB2, CHAC1, CHMP4B, PHTF1, C11orf24, SLC45A2, PPP1R7, NR2F6, SNX11, SELENOK, SDHC, TCERG1L, MTIF3, RAB22A, RPS6KL1, EIF4E3, ZNF680, TM7SF2, MRPS22, OAZ2, TMEM242, RAB7A, LAPTM4B, NKPD1, COMMD4, MZT1, DPCD, CHURC1, ZNF83, TBX6, GET4, APBA2, PARN, USP6, ZNF540, BAG2, RRM2B, PPIA, TMEM223, C15orf61, FAM229A, PJA2, RIPK2, CIMIP2A, FLYWCH1, DMAC1, WASHC3, TRAPPC1, ABITRAM, FOXP3, MYBPC2, SAPCD2, RNF141, ZNRF3, TRMT1L, PMM1, FKBP1A, COG7, COPS5, RIT2, LDHB, TCEAL5, MRPL46, NPLOC4, PDHX, ASB14, KRABD3, RAB24, MAP2K7, FN3KRP, PTPN4, GFM1, RHOT2, UQCRFS1, CYB561D2, APEH, PARD6A, PEX2, DZIP1, NDUFB1, PPP1R2B, GPX4, PRAF2, DMAC2L, HSPA9, TSC22D1, ANKRD16, SPTBN2, SLC4A3, EMC4, POLR2C, MMP23B, RAB3GAP2, TMEM117, AURKAIP1, UPK3BL1, STX4, CDC42SE1, MAPK11, DOCK2, TMEM8B, MTX1, BTRC, SLC38A6, TOR1AIP1, RAB12, RDH5, TRMT2A, FEZ2, MMP17, PARK7, GRSF1, SLC20A1, USP25, C17orf107, PVR, CRIPT, ATXN7L3, NDUFAF7, SAP18, ZDHHC17, DNAJC11, RAB4A, ELP6, SYT5, RNF149, CFP, PDHA1, VPS9D1, KIF5C, RDH10, PIH1D1, GIPC1, IARS2, SLC22A4, EEF1E1, MRPS28, ATP13A2, CYSRT1, PHF1, GLO1, PDCD10, BAD, BRSK1, USP14, XPNPEP3, SPTLC1, FAIM, FDX1, CYP2C8, MORN1, TGM1, TM6SF1, UQCRB, ATR, NUDT6, NPIPB6, RMND5B, ZDHHC20, AP3S2, SCO2, BCL2L13, SLC45A1, ZNG1E, PRDX3, POLR3K, SACK1F, CTSC, MMAB, UBE2M, NDUFC2, ATP5F1D, AKIRIN1, SRP68, UBE2D4, SLC31A1, ETFBKMT, ZNF771, TSNAX, MYO5A, AGK, PET117, LUZP2, NEMF, WBP4, THOC3, RUNDC1, SST, DCBLD1, SDHAF4, MESP1, RXRB, COG6, RAB6A, ATP6V1C2, L3MBTL4, PLCL1, KCNE2, NME3, CFAP418, NUDT15, MRPS7, SLC15A4, TMEM126A, SLC38A10, UNC50, RHCG, TMEM14B, TEKT5, SPATA25, RPRML, UQCC2, TMEM9B, SCAI, SCRN1, TCEAL1, RHOB, ULK3, TIMM10, CRADD, PEPD, FAM156A, EIF4H, SMG5, COQ6, AACS, CAPN15, EEIG2, AP3B2, ALKBH3, UQCRH, CCDC30, USP8, CDK5, CHRFAM7A, FTL, OTUD5, GPN2, TMEM59, PRSS35, FAP, TMEM62, GMFB, AGAP3, KIF16B, PLEKHG5, CDADC1, NIPSNAP2, RNF187, AGER, MYBL1, TMEM53, CACUL1, ZSCAN31, MRPS18B, DNAJC3, MRFAP1, SUPT7L, NDUFV1, CDC37, TEDC1, CCSER2, RPUSD1, TMEM33, FAM199X, ZNF580, UBE3D, DPY19L4, CDC40, SESN2, DLAT, COX7A2, MID2, RNH1, DPM3, MRM1, POLR2L, DBI, USP36, SERP2, TCEAL2, ZNF575, SDF4, PRKAG1, TAOK3, HSD17B4, DMXL2, SMIM19, LAMTOR4, ZDHHC7, DPP9, CEPT1, NGRN, LIAS, NUDCD3, PLA2G6, GDAP1, VPS37C, SKIC8, ATP5MJ, CAPZB, RAB27A, PEX14, BLOC1S1, ASB6, SPRN, FNDC10, EHHADH, FAM53C, TRMO, POLR1G, PDGFRA, MAPK8IP2, CD63, DLD, FBXL22, TC2N, PABPC1L, HEG1, CMC2, KIF3A, ATP5IF1, CHST7, NXPH2, HOMER2, FBXL18, FKBP5, RARG, TYSND1, CMTR1, RABL6, DCHS2, FAM216A, RABGGTB, CASD1, SOCS5, RTF2, SDAD1, SLC41A3, ABI1, SCN3B, SCRN2, RASL10A, DYNC1LI2, STK24, APLF, PPT2, HSPB1, CHMP3, NDUFC1, MIMS2, ANKRD26, CD109, MORN2, PIGK, SLIRP, TFR2, MEIOC, CDC37L1, TSFM, FAM219B, FKBP4, UBE3B, RPA3, REXO2, GMPR2, UBAC2, MBLAC1, UBR3, SRPRB, MTMR12, DXO, SCCPDH, TBC1D3F, SLC50A1, PRMT6, CNTN3, ACAD11, PCSK1N, SLC9A7, ZFYVE9, ALKBH5, RGPD8, BEX4, PNPT1, CPD, PPFIA3, ZSCAN18, GCSH, IFT27, IMMP1L, STOML2, SPRYD4, MRPS25, EEF1A2, BET1, TGDS, SCAMP4, SANBR, CMPK2, ENTREP2, NUDT17, TMEM222, OGFOD2, BTD, ATP5MF, ZNF688, SLC35H1, MPEG1, NANS, VWA8, MTERF2, TRPC1, SPATA2L, STOML1, CSGALNACT1, KXD1, E2F4, SEMA4A, LEPROT, FAM120AOS, WDR31, ASAP1, MEIOB, TLR1, MRPL4, PCDH8, NKAP, TCAP, ZNF621, JAK1, COMT, MRPL57, ZNHIT6, PPP2CB, KHK, TIMM10B, PRKAG2, OXLD1, NSMF, ZNF444, CELSR2, PNMA6A, PRXL2B, RPS27L, MYBBP1A, SLC23A2, HECW2, MSRB1, EPB41L3, TMEM9, TRIM69, APBA1, TMEM238, SMIM7, PEX11G, NME7, TMEM132B, UBB, NDUFA13, MPHOSPH8, HAUS7, LYPLAL1, SLC25A34, CACYBP, TKFC, SLC8A1, PYURF, POP4, NCAPH2, GPR137, LYRM7, PTS, GFM2, SMIM11, STX8, SOX21, THAP10, SPARC, TWF2, INSIG2, ZNF511, RAB40C, TSPAN3, STX17, IFRD2, TMEM63C, BEX2, STK38L, AGAP5, SMIM20, ZNF808, JMJD8, ZNF331, CORO2B, TSNARE1, PSMA2, MRPL22, GON7, SNX14, JUND, CC2D1A, SNAP29, PPM1M, DNPH1, SLC43A2, RUMY3, CHORDC1, EPHA4, UBE2W, LONP2, RTN4, CDK9, PLS3, NPRL2, TACR2, BICC1, PPIC, TSHZ2, SNX2, IL18BP, COX7B, PCED1B, BBLN, BMERB1, ARFGAP1, WDTC1, NUDT9, PGGT1B, CBR4, ALG1, GALNT14, HACD3, FABP6, NUDT4, EIF5, SELENOF, TRMT61A, PIGQ, VMAC, IFI27L1, COMMD10, REEP2, IFFO2, ZNF839, PFDN6, PCYT2, MED15, FAM20B, UQCRC1, COLQ, TTC21A, FMN2, UBL3, MFSD1, JTB, MYO6, BUD23, GOLT1B, MPV17L, MSTO1, NTMT1, SIRPB2, CSNK1G2, TBC1D9, COL5A2, AURKC, LHFPL3, MTMR7, MAPK12, AP1S3, CDH13, TRAPPC6B, MED31, SYAP1, MAGI1, MRPL54, IFT54, CZIB, MKRN2, SLC22A5, C22orf39, ZNF692, GBA2, LTAP1, PPP1R21, KCND2, PSMC5, BAK1, TAF6, NMU, DDI2, AP1B1, PPP1R2, PPP1R13B, ADAMTS17, PPP3CB, CATSPERZ, NUMB, URM1, DDT, AHNAK2, IQGAP1, HACL1, CLCN6, ADORA2B, ZSCAN1, E2F1, DMXL1, ZNF707, IL15, ILK, C2orf76, HSPA5, POLR2I, CISD2, PCSK7, LAGE3, HCFC1R1, YWHAB, GZF1, SEC22B, USE1, ACAP2, AIG1, ADA2, BCAR1, ANPEP, SPOPL, SLC4A1AP, TBC1D5, IRAK1, DDX24, MED11, CACNA1C, ARHGEF26, KRCC1, DNAJC25, PCDHA5, PCCB, UBL4A, ASIC2, DRC5, PEX10, NPDC1, RAD51C, IKBKB, FBXW5, CDK2AP2, USO1, SLC25A5, NDUFAF4, GRIA2, PPP1R37, SLC35B4, GAS6, ZNF385C, NXPH1, NRBF2, RAD23A, MRPL12, GALNT11, SLC35E4, DNAJC5, NDUFA3, KCTD2

Column: NIHMS1737338-supplement-14.xlsx-3-Ensembl_Gene_ID
Caption: 8 gene and 55 isoform co-expression modules by analyzing the gene and isoform transcriptomes (**Tables S8**)
Genes (1428): ALG2, POP4, BCAS4, CCDC86, NRROS, PEX16, FLYWCH1, WDR88, NPDC1, RABGEF1, BEX4, UBL3, PLIN3, SCAI, PITPNM1, TSEN54, HIF1AN, MAP1LC3C, FEZ2, MPHOSPH8, HSD17B1, TMEM161A, MRPS33, GALNT11, A1BG, APOO, MCEE, DBNDD1, C15orf61, PCDH1, SMIM10L1, MEIOB, VWA8, LARS2, PHACTR1, TC2N, MED9, PAIP2, NEDD8, STAMBP, TMEM62, TSC22D1, SLC8A1, OPA1, PPIC, TAS2R5, FAM120C, JTB, SLC35F6, PNOC, UBLCP1, FOXP3, BTRC, SEC62, PTS, ATP5MK, CBR4, XRRA1, PPP1R2, CAPN2, OTUD5, USP20, SLC25A41, JUND, RASL10A, TOB1, TMEM151B, MAMSTR, C2orf76, KRABD3, MRPS11, RUSF1, FMN2, C6orf120, CFLAR, EHHADH, LRRC8A, GOLT1B, ACBD5, GINM1, RHOJ, ZNF335, MPV17L2, POLR2I, SCAMP4, TECPR1, NDUFA10, SLITRK1, TAOK2, UBE3C, ATP5F1D, SNAP29, SPATA25, TYSND1, CAND2, CEPT1, RAB11FIP2, GET4, CACUL1, SRA1, WASF3, LYPLAL1, BBLN, UBE2D4, SLC37A2, ZNF621, CHST7, RAB43, SEPTIN5, ATXN7L3, DBI, MBD4, TAFA5, CES5A, RPS6KA2, NAT14, HARS1, PIGO, ACTRT3, AP1S3, DYNC1LI2, SCRN2, DCBLD1, OPTN, EPHB3, UQCRFS1, RNF167, SELENOF, EMC4, CIPC, TCEAL1, E2F4, MESP1, PPM1B, AMOT, ZNF593OS, TRMT2A, PTK2, PRPF19, USP25, POLR3K, EEF1AKMT1, UBR3, USP5, ASIC2, PIH1D1, TSFM, TTC19, SCRN1, SRI, RABL6, TMEM17, SMIM11, UQCC2, CASP7, VPS37C, HMGN5, XPC, EIF4G3, NUDCD3, PCGF1, ELP6, MRPL51, JMJD8, PCED1B, MORN2, IDH3B, NUDT9, RXRB, MYBBP1A, TMEM80, NCBP2AS2, ALG1, SECISBP2L, ENOPH1, FN3KRP, ADM5, MKRN2, BUD23, PTRH1, VMAC, NUDT4, TMEM63C, PITRM1, RAD23A, SPRN, RIPK2, CDK2AP1, MRPS22, NDUFC2, TRIM21, TEDC1, SPCS1, DNAJC15, LANCL2, PIGK, UBOX5, RDH10, RNF187, SLC31A1, OCLN, LARP1, MRPL12, YIPF1, COG2, NAALADL2, NF2, SLC4A1AP, SERINC1, GRK2, PCNT, ADK, PDPK1, RAB41, DUSP19, FLOT2, TMED4, CDK9, PRDX5, NHLRC3, GULP1, CLIP3, RABL3, NIF3L1, ATP13A2, MAPK12, PDCD10, CSGALNACT1, FBXL22, GPR137, SLC25A42, CHRFAM7A, SDHAF4, ZCCHC17, ZNF511, ACAD9, APBA2, MRPS28, SLC29A3, MPV17L, CYB561D2, TMEM117, BRD3OS, GPRASP2, HSPB1, CDC40, STK24, NDUFS2, STOML2, CAB39L, TGM1, PCSK7, TRMT1L, YWHAB, PRKAG1, NGRN, ABHD6, SLC45A2, ATPSCKMT, IFRD2, MTIF3, ACAD8, TSPAN3, ARHGAP4, KCNMB4, QSOX1, C10orf95, HSD17B4, JMJD4, MTRF1L, FDX1, FOXQ1, SLC25A5, ADAMTS17, TBC1D9, RAB12, SKP1, SOCS5, TFRC, ATR, DPCD, ANKRD54, BEX3, IQGAP1, GPAA1, TM2D3, LAMTOR1, ZSCAN1, ABHD16B, CMPK2, CDC37, MTMR7, PIGBOS1, KDELR3, ADGRB2, FTH1, ABITRAM, REXO2, ENTREP3, CHORDC1, IFT54, VPS4B, URM1, GFM1, HEATR4, TMEM248, REEP2, STARD10, MORN1, RRS1, PTGES3L-AARSD1, IFT57, COA1, NDUFA2, NDUFB6, ZNF444, GRID1, USP36, FLRT1, STOML1, STMN3, CLUH, USP6, COG7, RAB22A, TATDN3, PNMA5, SESN2, CPD, COG6, MRPL16, TMEM223, PYURF, TRMO, SLC43A2, PIM3, HCFC1R1, SYNC, TAX1BP1, NPIPA9, ARMCX2, C12orf43, ANPEP, DDX24, ZNF808, FAM53C, LUZP2, SMG5, KCND2, ANKRD6, PTCD2, C1QTNF2, TCAP, DRC5, RANBP9, SSNA1, APLF, CNIH4, NDUFA5, KXD1, GOLPH3L, APEX2, OAZ2, SLC49A4, AGER, MRAS, UBXN6, SPATS2L, SNX13, CSNK1G2, CFAP418, IFI27L1, SLAMF8, MRPS25, POLR1G, SDF4, CHMP4B, METTL15, RWDD1, KIF21A, EEIG2, TIMM10B, TMEM41A, WDTC1, AMZ2, UBAC2, EEF1E1, EDEM1, SMAGP, ETV6, TRAPPC2L, RRM2B, RAPGEF2, MSRB1, KEAP1, SCP2, SPTSSA, RHOB, STK36, NCR3LG1, CD46, CORO2B, ADA2, EMC9, OGFOD2, ASNS, RDH13, RMND5B, SLC38A12, GPX4, PPFIA3, MRPL28, CACNA1C, WDR31, SEMA4A, FAM120AOS, GON7, MAP2K5, VMO1, PRXL2B, LTBP2, SELENOK, HECW2, CIART, GAS6, SPTLC1, NSUN4, CAMTA1, ERI3, SYAP1, THOC3, PLPPR4, AGAP3, MYO6, PPP1R7, HINT1, MIA2, TFB1M, STXBP5, AK3, GLO1, SLU7, PFDN6, CELSR2, NPRL2, DMXL2, TBC1D17, GRSF1, SLC40A1, NME7, COX6B1, UQCRB, ETFBKMT, DMAC1, CENPS-CORT, MSTO1, FOXRED2, OSGIN2, SLC25A34, BLOC1S1, ZNF875, ANKRD16, LEPROT, E2F1, C19orf53, PDF, PDGFRA, TM7SF2, RNF215, PRDX1, ARHGEF26, PFKM, FNTB, JAK1, NKAP, C15orf40, TRNP1, SAPCD2, SUV39H1, FAP, MIB2, DDI2, C6orf89, GRHPR, SLC23A2, TMEM41B, POLG, ATP6V1C2, FNDC10, SPPL2B, IL18BP, TCEAL5, GPR75, MDN1, MRPL30, CISD2, GSTM3, NDUFAF6, PRSS35, POLR2K, TXNL4A, KRIT1, ZNF83, ZSCAN18, AKIRIN1, NUMB, PMM1, SH3BGRL, SLC25A14, RNF212, DOHH, LONP2, FAM133B, MMP17, PLXND1, ZSCAN31, BAG1, IL33, WDR17, RNH1, TUBE1, MFSD1, LIX1, POMGNT2, FAM174B, SLC39A3, DIRAS1, FAM86B2, CHRNA10, CPEB2, MFN2, CDK5, ETF1, MEIOC, PSEN2, TOMM6, PPT2, MRPS5, TIMM10, HACD3, PIGL, ITCH, BET1, TMEM53, PJA2, PCDHB4, TMEM260, BABAM1, TMC8, BCAS3, GRPEL1, DCAF11, ZCCHC2, MCCC2, FBXW5, ACSF3, IL15, NPLOC4, SLC18A2, MMD, APBB1, RAB1B, ZNF540, SRP68, FKRP, MRPL55, MPP2, MAP3K10, MRPS18B, SLC38A10, ARHGAP5, CNTD1, SLC45A1, BLZF1, TOR1AIP1, CDC42SE1, FAM216A, NXPH2, FAM90A1, STX17, D2HGDH, TMEM222, NAA60, ATP8B2, CARMIL1, TAF6, MBLAC1, AHSA1, CIMIP2A, ATP5MF, MTO1, PLA2G12A, DLD, CDK20, CASD1, CASKIN2, RREB1, RNF141, ERO1B, CBARP, EIF4H, MYBPC2, BORCS7, PCSK1N, HPS5, MRPS7, CTSC, TMEM59, RAP1GDS1, TMEM126A, AACS, NSRP1, DZIP3, NPIPB6, NDUFAF4, ECPAS, TMEM9, LRRIQ3, TMEM132B, CHMP3, ATP5F1B, SRPRB, GALNT14, VCPKMT, HYAL3, CDIPT, TMEM238, COX7A2, GAK, USF2, CPNE4, HINT2, UBL4A, CMBL, ZDHHC17, EIF4E3, MAPK8IP2, SH3KBP1, TCEAL2, GCHFR, UBE2W, FBXO17, RTF2, ASXL2, LMBRD2, SLFN5, PIP4P2, CHPF2, BIN3, KLLN, SLC35E4, OAZ3, MAP2K7, SLC38A6, NDUFAF7, ITFG1, PBLD, AOC2, SLC35H1, MAP1LC3B, COL5A2, DEGS1, TUBA1B, PLS3, MLYCD, GGN, HAX1, TBC1D5, IKBKB, MED31, C14orf119, NXPH1, CHLSN, RNF220, SLC9A7, CATSPERZ, RAB6D, MYO5A, PMS2, CDK2AP2, APOOL, SCG3, UBE2B, PIGX, DPP9, MMAB, FDXR, PARD6A, MRS2, ARLN, CACYBP, GLRX5, BAG2, PIGQ, RPRML, PLAAT5, KCTD2, LIFR, BAK1, BORCS8, NDUFA12, HSPA5, CLCN6, PSMD12, CYC1, TRIM23, CENPS, ASAP1, PNPT1, RNFT2, KCNE4, ACADM, RAB9A, SEPHS2, GRIA2, KHK, ARV1, CDH10, SKIC8, STX4, PPP1R13B, RNPEPL1, XPNPEP3, USP8, MAP3K20, FKBP5, COX6A1, ZNF358, KIFBP, UBE3B, SPRYD4, TEN1, INSIG2, TAOK3, OXLD1, CRBN, HSPBP1, FAM199X, KIF3A, OSBPL2, NTMT1, DMAC2L, GPSM2, RNASEK, L3MBTL4, MRPL33, RAB27A, LHFPL6, NOG, PITPNB, ALKBH5, MRPL20, AMFR, CMTR1, RNF26, BEX1, SERPINC1, ZNRF3, ACAP2, ARMCX3, LYN, MAP7D1, RPS27L, MPEG1, AKAP11, NEMF, GBA2, ASB6, CSF1R, ITGBL1, GLMN, CALCOCO1, CGAS, C1orf216, ADORA2B, NDP, BICDL1, MRPL4, WIPI2, PREX1, ATG2A, BEX2, ATP5IF1, RGS7, SDHAF1, NDUFV1, DNAJC25, PRXL2A, SPOPL, RPA3, PPP2R5B, IFNGR1, SGPP1, CDC42BPA, GNL1, HIBCH, LDHB, NUDT17, EHBP1L1, CLTC, EEA1, ILK, LPIN2, RAD51C, GIT1, TAF1D, PARK7, NR2F6, AGAP6, MED15, MLST8, AMD1, APOA1, NOX1, LNX1, CSF2RA, RNF149, TSEN15, CUL9, DNAJC24, AP2S1, SDHC, SLC41A3, ATG5, AKAP10, CFAP36, NIT1, ZDHHC12, PSMC5, SUPT7L, ZNF331, NAA38, ERF, ARL6IP5, TRPT1, TTC21A, AMN1, USP14, CZIB, METTL26, COMMD4, NDUFB10, NFKB1, PVRIG, TGDS, HHEX, MPPE1, RAB7A, GMFB, RND1, PCDH8, PEX11G, GIPC1, HTT, TLE5, NHLRC1, ASB14, THEM6, PDHA1, KCNE2, TMEM70, PRAF2, NRCAM, FGF14, ACOT9, SOX21, SNX11, DYNC2LI1, BAG4, TMEM14B, PPP2CB, C7orf25, RFT1, ATP2A1, MRPL46, STEEP1, UQCR10, DIS3L, ERVK3-1, BBS5, FGFR1, NME3, NIPSNAP2, HNF1A, NDUFS8, UNC50, ATG2B, CDH13, CC2D1A, MRPL35, RAB6A, GOLGA2, BAD, FABP6, H1-7, COASY, BMAL2, C22orf39, ZFTRAF1, TMEM33, EEF1A2, GPR84, ZNF680, LAMTOR4, NISCH, MRPS15, SMPDL3A, PLEKHG5, SPARC, PDZD11, MTERF2, SST, PPP1R37, TSNAX, STAC3, TRIM69, RHCG, NTAN1, AP3B2, SCCPDH, SLFN12, CDK17, ARFIP2, CDC37L1, WASHC3, MTMR6, FTL, C17orf107, TWF2, RAB28, MTFMT, CD109, NCLN, UBE2M, NT5M, COMMD8, UCHL5, ING5, RDH14, ELK4, RTN4, CADPS, PTRH2, AP1B1, AFG3L2, ZNF580, TMEM208, POLR2L, RAB4A, BICC1, HAUS7, DEPDC4, PTPN4, DLG4, HSBP1L1, FAM131C, MAPK8IP1, AGK, C11orf24, ZNF692, BCAR1, JPH4, TRMU, NDUFAB1, SLCO4C1, AMDHD2, DDHD1, SACK1F, CFAP119, MED11, COX5A, DPM3, VPS41, FZD9, USO1, NPHP3, PCNP, SNX14, PDHX, PCED1A, PRMT6, MTSS2, AHNAK2, SMIM20, LAP3, MAGI1, JAKMIP1, DCTD, ZDHHC7, UQCR11, NUDC, SH2B1, RAB3GAP2, TRAPPC13, CCDC125, GGA3, ARHGEF11, EXTL2, UBE2V2, RANGRF, CYSRT1, PARN, NCKAP1, UEVLD, NARS1, ABHD16A, AP2A1, PIK3R4, TFR2, WDR37, CDADC1, RTN4RL2, PLCL1, PRSS53, ULK3, THAP10, IHO1, GATD1, ARL6, BMERB1, L3MBTL2, PLA2G6, CDK10, ARHGAP45, ATP8A1, RRP12, GZF1, PHTF1, RAB24, TMEM86A, FBXL18, LTAP1, STK38L, MTFR1L, TIMM17A, SLC51A, PPP1R2B, COMMD10, UXS1, DCPH1, DNAJC5, DDT, C11orf68, CAPN15, UPK3BL1, THTPA, PPM1M, GOT2, ANO10, ITGAE, TRPC1, RNF123, ZMAT1, SEMA6B, HEG1, ZNFX1, NRBF2, DNAJB9, HSPE1, HOMER2, MYBL1, CHKB, CYB5D2, PIP4P1, RUNDC1, TACR2, EPB41L3, AURKAIP1, HSPA9, INO80C, APCDD1, KLC1, TNFRSF21, SYT5, TMEM8B, DOCK2, NAP1L3, MOB2, LYRM7, PLD2, RPS6KL1, CCDC91, NDUFA13, IGF1, SANBR, APBA1, RNASEH2C, POMGNT1, GCSH, NDUFB4, BRMS1L, SLC4A3, KIF16B, MRFAP1, KIRREL3, PPP2R5C, SLC22A5, VPS9D1, TRAPPC6B, EXOC3, CRIPT, PEPD, VPS52, PCCB, MAP3K14, DPY19L4, PEX10, NUDT2, NHS, UST, C9orf43, FKBP1A, RHEB, GFM2, DNAJC11, PSD, COLQ, SPTBN2, KIZ, KIF5C, MTA3, ATG4D, CNRIP1, ZNF707, ANKRD39, TUBGCP6, CHAC1, RABGGTB, SENP5, OPN1SW, RCVRN, LHFPL3, TTF2, ACSL3, TPM1, ZNF688, GATD3, MUC20, THOC7, KRCC1, PPFIA1, SLC25A10, CYTH3, NDUFA3, MRPS12, DMXL1, GOLGB1, CIAO3, GPN2, SAMD15, PPIE, SLIRP, GPLD1, SMIM30, COA5, NABP2, ENTREP2, ATP5MJ, DXO, NIT2, PIGG, EPN2, MZT1, DBT, GRIA3, TBC1D8, ZNF76, SLC20A1, RARG, FAM219B, MRPL54, PRKAG2, FBXL17, CRADD, IRAK1, LAGE3, RPUSD1, PEX2, ATG101, SPIDR, PPP1R21, FAM156B, CD63, TMEM191C, IFT27, SIRPB2, CCSER2, TCERG1L, NUDT6, FUT2, LTO1, ACAD11, ZNF839, CCDC30, ZNF771, SIPA1L2, CTSK, UQCRQ, MID2, WBP2NL, PTPRA, AEN, SLC66A3, ATP6V0B, TMEM242, SKIC2, PSME2, VTI1B, ZNG1E, RGPD8, UBE3D, AKT1S1, NDUFS5, HAPSTR2, FKBP14, ALKBH3, ZNHIT6, TTBK1, CYP2C8, NGF, MRPL22, RAB40C, USP11, MAT2A, HACL1, NSMF, JPH1, PKD2, PPIA, SCN3B, SMIM7, NELL1, DENND1A, PCDHA5, AURKC, GTPBP6, DMWD, MRPL27, SLC33A1, SPATA2L, NANS, JMJD7-PLA2G4B, EBAG9, TMEM250, TRIM52, CCDC160, COMT, AIG1, KLK14, UQCRC1, NMU, SELENOO, FAIM, SARS2, EIF5, SDR39U1, MED8, ETFA, CMC2, PABPC1L, SGIP1, APMAP, LIAS, HS6ST2, GABARAPL2, CHURC1, SLC35B4, RABGGTA, FMR1, CCDC61, PWP2, CHCHD4, METTL25, DNPH1, FKBP4, NRG3, PPP3CB, MTRF1, NMB, DCHS2, NDUFB1, PSMG3, ARMC10, MRPL57, CDC50A, SPRED2, CMC4, MTX1, UBB, ZDHHC20, WDR45, PLCB2, SPACA9, ANKRD26, IFFO2, MIMS2, TARS2, IMMP1L, GOLGA7, PPP1R9B, LARGE1, RDH5, KGD4, PIGS, TRAF3, SLC22A4, BTD, ZNF25, TKFC, SLC25A11, PRDX3, PWWP3A, UFL1, DLAT, MAPK11, TMEM9B, TRERF1, AGAP5, GDAP1, HMBS, VAMP4, STAP2, REX1BD, SNU13, MRPL34, HDAC8, TM6SF1, CHRNB2, FBXO31, FAM229A, VPS35L, DNAJC3, NUDT15, UQCRH, BCL2L13, CFP, PTP4A2, SMIM19, KAT7, POMP, RIT2, PVR, ARFGAP1, SERP2, CCDC24, GIT2, SDAD1, ARF5, RTN4IP1, MDP1, STX8, PHF1, KATNB1, MRPL38, AP3S2, CAPZB, SLC15A4, IARS2, GMPR2, RHOT2, PROSER3, BLTP3B, POLR2C, TSNARE1, COA6, COPS5, CYP4X1, CROT, ACOT7, ZFYVE9, SBSPON, B3GALNT2, RIPPLY2, DSTN, USE1, TRAPPC1, TLR1, PEX14, CHCHD7, MTMR12, PET117, RINL, TRMT61A, GTF2H1, PNMA6A, APEH, KLHL42, COX7B, NDUFC1, THYN1, MPZL3, ASTN1, ISCA1, NKPD1, HMCES, PRMT2IP, KCNMB2, BTBD1, MAP1LC3A, TBX6, CNTN3, CCS, TEKT5, SAP18, PCYT2, UBAP1, TM9SF4, SPDYA, ATP5PF, DZIP1, ZNF575, COQ6, NUDT8, RNF14, FAM20B, BRSK1, CLBA1, RBKS, CCDC149, ABI1, MRPL18, EPHA4, TSHZ2, MRPL24, SLC50A1, UBL5, WBP4, LAPTM4B

Column: NIHMS1737338-supplement-14.xlsx-4-Gene_Symbol
Caption: 8 gene and 55 isoform co-expression modules by analyzing the gene and isoform transcriptomes (**Tables S8**)
Genes (586): ACBD4, RHOC, AEBP1, LRRC32, BST1, SLC16A1, PTPN6, CLIC3, EIF4EBP3, ANGPTL4, SGK1, FLI1, CRIM1, C1RL, CCN1, PLCD1, EVA1B, UNC93B1, PER1, MAP2K3, HCST, LAMB2, ABHD4, TYROBP, ERO1A, SCIN, ICAM2, A4GALT, GBP2, SLC52A3, TINAGL1, WIPI1, GPRC5A, CLEC1A, SIGLEC14, ITGB4, STC2, CXCL3, NR1H3, RNASET2, S100A10, TYMP, TCIM, GNG11, C19orf33, CASP1, ST6GALNAC1, TIMP1, TFF3, BCAN, MTMR11, HSPG2, OSMR, ANGPT2, TRPM4, ACE, SH3TC1, LGALS3, MYO1C, COXFA4L2, GDF15, FAM162A, GPR137B, COL18A1, RHD, ZNF404, SOCS1, TNIP1, CARD19, TRIM38, IRAK2, SLC25A37, BTK, TNFRSF1A, IL4I1, ITIH5, ITGA6, EPB42, IL1B, MYO1F, EHD4, SHC2, FES, TRAM2, PDLIM2, EMP1, ANXA2, SMAD7, IGFLR1, SCARA3, HMX1, HSDL2, CH25H, FCN3, HBA2, CHPF, TMEM179B, SERPINA3, ADORA3, SERPING1, PODXL, FCGR2A, GRN, IFITM1, CD14, FCHSD1, CAV2, RRAS, TMEM109, C1QL1, SMIM1, CXCL8, AREG, CXCL12, TGM2, PLEK, ADCY4, APOBEC3C, NEK8, PEAR1, RFESD, FCER1G, PIK3R2, TBX3, EIF3CL, EPO, FOXS1, THBD, MOV10, PIK3R6, FOS, RBMS2, BTNL9, LRRTM3, RHCE, SHMT1, SLC2A4RG, SLC2A5, SERPINE1, NRTN, INPP5D, MGMT, EMP2, BCKDHB, RASD1, ACTA2, HLA-A, MNMIP1, METTL25B, SIGLEC5, ASPN, ALOX12B, ATP10A, GUCY2D, KLF2, APOL1, RNASE6, HCK, HLA-DRB1, ADAMTSL2, ELK3, TEAD3, CYBA, FOSL1, SLC44A2, IFITM2, H1-2, HBB, ENO1, MAP3K8, SRGN, PLEKHH3, AOC3, HLX, VSIG1, FMOD, GPR160, ADSS1, ADM, FN1, PDGFRB, PYGL, C1QB, TNFRSF1B, MROH6, HLA-E, EMILIN3, LOXL2, PKN3, ANXA5, LTBR, ABI3BP, ITGA11, TRIP6, EBI3, MRPL17, CDC42EP5, TNFRSF10C, VCL, FGF11, IRF7, LDLRAD2, RCSD1, SLC16A3, ZNF366, INS-IGF2, HMOX1, VWA2, LSP1, HSD17B14, GEM, YBX3, QPCT, CSF1, FCGR3A, HLA-C, SLC11A1, CD4, LAMA4, RAB34, ARID5A, ITIH2, F2RL3, STK17B, PEA15, MAP3K6, KLF1, COL6A2, HILPDA, RASIP1, CASTOR1, ADAM15, MT1X, IL17RC, PLAU, RBPMS, NOS3, TNFRSF6B, TGFB1, C7, ANG, LTBP3, INPPL1, SPAG4, RAB20, SRARP, TCAF2, BSG, TGFB3, ADGRL4, PAPSS2, FMNL3, SLCO4A1, ABCC9, A2M, LY86, BGN, NOTCH4, CD9, ZP1, BNIP3, SHC1, TFPI2, CFI, ARMS2, APOLD1, PHLDA3, CD300A, ANXA3, ITGB2, CD37, SERPINB6, LRRC25, DHRS3, F3, ATP8B3, PLOD2, CA5B, ACTN4, IL32, IL4R, OXER1, DNAJC4, ITPR3, POLR2J2, RAC2, STARD8, FOSB, KANK3, PFKFB3, CDKN1A, GADD45A, TNFRSF10A, MICB, SPI1, APOBEC3D, EFNA1, C1QL4, CSRNP1, GAPDH, MECOM, TP53I13, CASP10, ECE1, PGM1, SPP1, DPEP2, CD34, ADAM28, TRAF3IP2, SCARB1, NECAP2, TPM2, SIPA1, COL1A1, SULT1B1, C1QA, HAMP, RBM43, IGFBP3, TMEM255A, SLC5A4, CDH5, PRPH2, HAVCR2, RUNX1, WAS, CD44, CDA, P4HA2, SMOC2, GATA2, SRPX2, NCF4, COL8A1, NINJ1, TRIM5, TMEM204, ARHGDIB, TRIM34, TMEM79, EHD2, IL12A, C1QC, GASK1A, COL20A1, MALL, NOD1, CHRDL2, KCNQ1, C5AR1, PPP1R13L, NEURL3, FCGRT, ABI3, TGFB1I1, PLAT, TMEM45A, RHBDF1, RCN3, SCARF1, MYCT1, RXRA, TM4SF1, POU2AF3, JAM2, TLCD2, AGTRAP, TAGLN, SLC26A6, MYOF, LAIR1, SMAD6, ADIPOR1, ZFP36, ALOX5AP, DNPEP, ERG, FXYD5, SLC6A6, EML3, SGSH, FGD5, CAVIN2, ID3, LAMC3, PRICKLE3, COL6A3, TCN2, NMUR1, FSTL1, SLC2A1, NFKB2, SP100, CXCL16, HSD3B7, NCF1, C4B, GPX3, LAMA5, COL6A1, SELENOV, ARSG, S100A11, COL5A1, ITM2A, DEFA3, BMP2, CTDSP1, VWA1, S100A12, GLMP, RNASE2, PGK1, TMEM134, TMPRSS9, ROBO4, CCN4, CLEC2B, UPB1, MYLK2, SYDE1, CMTM8, CEBPD, SORBS1, RASSF7, PLOD1, H2AC19, SLC8B1, TMC4, KLF4, ARHGEF6, VSIG10, KISS1R, CLEC3B, EFEMP2, SLC5A6, ADAMTSL4, IL13RA1, CD99, SPAAR, STX11, SFRP4, SOX17, ADAP2, CD86, HSPA12B, ARHGEF15, ESAM, DBX2, GIPC3, CASP4, TRIM47, MMP19, ITGA2B, VWF, FERMT3, HMGCL, HBA1, CLIC5, ARHGAP31, TOR4A, LAPTM5, F13A1, DNASE2, COL4A1, GPSM3, TNFRSF12A, DRAM1, SERPINA1, SORBS3, BLVRB, ELN, CAV1, REEP4, PGGHG, ZMYND15, CA9, BCL3, ADGRD1, TCIRG1, SOX18, ATL3, BCL2A1, INMT, SLC25A43, OSCAR, CD27, GALNT18, GADD45B, MMRN2, SLC39A4, CD58, LGALS1, PDGFB, CXCL2, PDLIM7, CLMB, GSDMD, MYO1G, ENG, LYL1, TCF15, RGS10, MYL12A, PRDM1, CD72, GGT5, LAT2, ID1, PIK3IP1, GYS1, MSR1, MYADM, RHBDF2, KCNJ8, LRP10, HAAO, CALHM5, FIBIN, RNF135, ITGA5, CCL2, ADGRA2, ARPC1B, FILIP1L, APLN, HLA-B, POSTN, AIF1, SLC16A6, CYYR1, TICAM1, AKAP6, ABHD14B, SLC6A8, EMCN, OLFML2B, TMEM54, ICAM1, ROBO3, C1R, TBL1X, SLC39A14, TMEM156, CXCL1, ARHGAP42, VEGFB, RTBDN, KCNMB1, ACVRL1, CPZ, DIPK2B, DDIT3, FSTL3, VEGFA, STAT3, EEF1AKMT3, EPSTI1, EMILIN1, CLEC14A, LMNA, TPI1, CLDN5, HBM, LAMA2, ATP1A4, GAA, MFSD2A, SQOR, ORAI3, FBLN5, COL4A2, LILRB4, ACTG2, MYH9, LGALS9, SLC4A1, TGFBI, CCN2, FLT1, DOCK6, ADRA2B, PERM1, CIMAP1C, CD79B
